Paper: PMC5660171
Gene lists read by software from the paper's tables and supplementary files (Rummagene). Names were converted to human gene symbols, whatever the organism studied; row order is not kept.

Column: 41598_2017_14676_MOESM5_ESM.csv--Supplemetary_Table_4_EMT_specific_genes
Caption: type cells. Genes that highly expressed in EAEMT compared with EA type cells were TCEAL**4**  Supplementary Table 4
Genes (95): ACTR2 ANXA7 ARL8A ATOX1 ATP5MK ATP6V1F BAG1 BBLN BLVRA BOP1 C12orf43 CAMTA1 CCDC124 CCN2 CCT7 CFAP298 CNPPD1 COX20 CRTAP CTNNBIP1 CYC1 DDX21 DDX39A DRG1 EIF3F EPC1 F11R FAM32A FAM89B FOSB FTSJ1 FUNDC1 GDI2 GHITM GNAI3 GPI GTF3C6 HAX1 HMGB3 HNRNPL ITPA KRT10 LAMTOR5 MDH2 MKRN1 MMP15 MRPL34 MRPL51 MRPL53 MRPL57 MRPS33 MTCH2 NANS NDUFAF3 NDUFB3 NOL7 NOP10 NOP53 PBDC1 PLAAT3 PSMA7 PSMC2 PSMD3 PTPMT1 QDPR RAB1B RABEPK RAC1 RAP1GAP RBMX REPIN1 RHOC RPL36AL RPS19BP1 S100A16 SCAND1 SELENOK SELENOM SH3BGRL3 SHMT2 SRP19 SRRM1 SYNGR2 TCEAL4 TIMM13 TIMM23 TMED10 TMEM59 TRIM2 UQCR10 VAT1 VIM YPEL5 ZFAND6 ZNF585A

Column: 41598_2017_Article_14676.nxml--Unnamed_0
Caption: high levels of gene expression were found in the E-side than the M-side (Table **1**)  Distribution of cells with spheroid specific genes in the E- and M-sides of endometrial adenocarcinoma tissueRatioSFNANKRD1KRTAP2-3CA2CPA4EPHB3PLEK2IGFBP3DMKNCAPGTAGLNFXYD5KRT19ID4ARL4CPFKPMT1LALDH1A1VPS13DID1*Total No.
Genes (38): ACSL3 BAMBI BMI1 BTG1 CD24 CHAC1 CLGN CTSV DUSP6 FADS2 FXYD6 GNG2 GNS HMGCS1 KIF1A LCP1 MLF1 MVK MYC NANOG PROM1 PTH1R QPCT RAB33A RBBP7 RMND5B S100A1 S100B SCG2 SERPINF1 SOD3 SOX2 THOC6 THY1 TMIE ZCCHC3 ZEB1 ZRSR2

Column: 41598_2017_Article_14676.nxml--Unnamed_6
Genes (19): ALDH1A1 ANKRD1 ARL4C CA2 CAPG CPA4 DMKN EPHB3 FXYD5 ID1 ID4 IGFBP3 KRT19 KRTAP2-3 PFKP PLEK2 SFN TAGLN VPS13D
